Gene lists read by software from the paper's tables and supplementary files (Rummagene). Names were converted to human gene symbols, whatever the organism studied; row order is not kept.

Genes (8): APOBEC3A, CFP, EREG, FCN1, LYZ, S100A8, S100A9, VCAN
Column: 41467_2022_32430_MOESM4_ESM.xlsx-Data_S1-Supplementary_Data_1_Immune_lineage_signatures
Caption: and inflammatory signaling between CD73hi and CD73lo adult glioblastoma, we analyzed mRNA-sequencing data from **1**  Supplementary Data 1

Genes (17): ACP5, ANXA1, BLVRA, C1QA, CD44, CD74, CLEC12A, FCGR2B, FXYD5, HLA-DQA1, HLA-DRB5, JAML, LGALS3, LYZ, MS4A6A, MS4A7, TGFBI
Column: 41467_2022_32430_MOESM4_ESM.xlsx-Data_S1-Unnamed_1
Caption: and inflammatory signaling between CD73hi and CD73lo adult glioblastoma, we analyzed mRNA-sequencing data from **1**  Supplementary Data 1

Genes (18): ADGRG1, APOC2, BIN1, CTSB, FSCN1, GPR34, GPR84, OLFML3, P2RY12, P2RY13, SALL1, SCIN, SLC11A1, SLC1A3, SLC2A5, TMEM119, TMIGD3, TREM2
Column: 41467_2022_32430_MOESM4_ESM.xlsx-Data_S1-Unnamed_2
Caption: and inflammatory signaling between CD73hi and CD73lo adult glioblastoma, we analyzed mRNA-sequencing data from **1**  Supplementary Data 1

Genes (9): CADM1, CLEC9A, CLNK, DBN1, IDO1, PPY, RAB7B, TACSTD2, XCR1
Column: 41467_2022_32430_MOESM4_ESM.xlsx-Data_S1-Unnamed_3
Caption: and inflammatory signaling between CD73hi and CD73lo adult glioblastoma, we analyzed mRNA-sequencing data from **1**  Supplementary Data 1

Genes (9): CCL19, CCL22, CCR7, FSCN1, LAD1, LAMP3, LIMCH1, NCCRP1, SAMSN1
Column: 41467_2022_32430_MOESM4_ESM.xlsx-Data_S1-Unnamed_5
Caption: and inflammatory signaling between CD73hi and CD73lo adult glioblastoma, we analyzed mRNA-sequencing data from **1**  Supplementary Data 1

Genes (5): IL3RA, IRF7, LILRA4, TCF4, TPM2
Column: 41467_2022_32430_MOESM4_ESM.xlsx-Data_S1-Unnamed_6
Caption: and inflammatory signaling between CD73hi and CD73lo adult glioblastoma, we analyzed mRNA-sequencing data from **1**  Supplementary Data 1

Genes (5): FGFBP2, GNLY, KLRC1, S1PR5, SPON2
Column: 41467_2022_32430_MOESM4_ESM.xlsx-Data_S1-Unnamed_9
Caption: and inflammatory signaling between CD73hi and CD73lo adult glioblastoma, we analyzed mRNA-sequencing data from **1**  Supplementary Data 1

Genes (5): CD3G, CTLA4, FOXP3, IL2RA, NCOR2
Column: 41467_2022_32430_MOESM4_ESM.xlsx-Data_S1-Unnamed_12
Caption: and inflammatory signaling between CD73hi and CD73lo adult glioblastoma, we analyzed mRNA-sequencing data from **1**  Supplementary Data 1

Genes (191): ADM, ADORA2B, AK4, AKAP12, ALDOA, ALDOB, ALDOC, AMPD3, ANGPTL4, ANKZF1, ANXA2, ATF3, ATP7A, B3GALT6, B4GALNT2, BCAN, BCL2, BGN, BHLHE40, BNIP3L, BRS3, BTG1, CA12, CASP6, CAV1, CCNG2, CDKN1A, CDKN1B, CDKN1C, CHST2, CHST3, CITED2, COL5A1, CP, CSRP2, CXCR4, DCN, DDIT3, DDIT4, DPYSL4, DTNA, DUSP1, EDN2, EFNA1, EFNA3, EGFR, ENO1, ENO2, ENO3, ERRFI1, ETS1, EXT1, F3, FAM162A, FBP1, FOS, FOSL2, FOXO3, GAA, GALK1, GAPDH, GAPDHS, GBE1, GCK, GCNT2, GLRX, GPC1, GPC3, GPC4, GPI, GRHPR, GYS1, HACL2, HAS1, HDLBP, HEXA, HK1, HK2, HMOX1, HOXB9, HS3ST1, HSPA5, IDS, IER3, IGFBP1, IGFBP3, IL6, INHA, IRS2, ISG20, JMJD6, JUN, KDELR3, KDM3A, KIF5A, KLF6, KLF7, KLHL24, LALBA, LDHA, LDHC, LOX, LXN, MAFF, MAP3K1, MIF, MT1E, MT2A, MXI1, MYH9, NAGK, NCAN, NDRG1, NDST1, NDST2, NEDD4L, NFIL3, NR3C1, P4HA1, P4HA2, PAM, PCK1, PDGFB, PDK1, PDK3, PFKFB3, PFKL, PFKP, PGAM2, PGF, PGK1, PGM1, PGM2, PHKG1, PIM1, PKLR, PKP1, PLAC8, PLAUR, PLIN2, PNRC1, PPARGC1A, PPFIA4, PPP1R15A, PPP1R3C, PRDX5, PRKCA, PYGM, RBPJ, RORA, RRAGD, S100A4, SAP30, SCARB1, SDC2, SDC3, SDC4, SELENBP1, SERPINE1, SIAH2, SLC25A1, SLC2A1, SLC2A3, SLC2A5, SLC37A4, SLC6A6, SRPX, STBD1, STC1, STC2, SULT2B1, TES, TGFB3, TGFBI, TGM2, TIPARP, TKTL1, TMEM45A, TNFAIP3, TPBG, TPD52, TPI1, TPST2, UGP2, VEGFA, VHL, VLDLR, WSB1, XPNPEP1, ZFP36, ZNF292
Column: 41467_2022_32430_MOESM17_ESM.xlsx-1i-PROBE

Genes (10): CDK4, CDKN2A, EGFR, MDM2, MDM4, PDGFRA, PIK3C2B, PTEN, RB1, TP53
Column: 41467_2022_32430_MOESM17_ESM.xlsx-5a-2-LOCUS

Genes (9): CD274, DDIT3, EGFR, ENO2, ENTPD1, HILPDA, LDHA, NT5E, PECAM1
Column: 41467_2022_32430_MOESM17_ESM.xlsx-7i-gene-symbol

Genes (21): ATRX, BRAF, CCND1, CDK4, CDKN2A, EGFR, H3-3A, IDH2, KRAS, MET, MSH2, MSH6, NF1, PDGFRA, PIK3CA, POLE, PTPN11, RB1, TERT, TP53, TSC2
Column: 41467_2022_32430_MOESM17_ESM.xlsx-S8a-2-Gene

Genes (11): HLA-DPA1, HLA-DPB1, HLA-DQA1, HLA-DQA2, HLA-DQB1, HLA-DQB2, HLA-DRA, HLA-DRB1, HLA-DRB3, HLA-DRB4, HLA-DRB5
Column: 41467_2022_32430_MOESM5_ESM.xlsx-Data_S2-Unnamed_1
Caption: tissues, CD73 often serves a homeostatic function by suppressing ongoing inflammatory reactions in damaged tissue5**2**  Supplementary Data 2

Genes (16): CCL2, CCL5, CX3CL1, CXCL10, CXCL9, GNLY, GZMA, GZMB, GZMH, ICAM1, IRF1, MADCAM1, PRF1, STAT1, TBX21, VCAM1
Column: 41467_2022_32430_MOESM5_ESM.xlsx-Data_S2-Unnamed_2
Caption: tissues, CD73 often serves a homeostatic function by suppressing ongoing inflammatory reactions in damaged tissue5**2**  Supplementary Data 2

Genes (15): CCL5, CD27, CD274, CD276, CD8A, CMKLR1, CXCL9, CXCR6, IDO1, LAG3, NKG7, PDCD1LG2, PSMB10, STAT1, TIGIT
Column: 41467_2022_32430_MOESM5_ESM.xlsx-Data_S2-Unnamed_3
Caption: tissues, CD73 often serves a homeostatic function by suppressing ongoing inflammatory reactions in damaged tissue5**2**  Supplementary Data 2

Genes (11): CCL18, CCL19, CCL21, CCL3, CCL4, CCL5, CCL8, CXCL10, CXCL11, CXCL13, CXCL9
Column: 41467_2022_32430_MOESM5_ESM.xlsx-Data_S2-Unnamed_5
Caption: tissues, CD73 often serves a homeostatic function by suppressing ongoing inflammatory reactions in damaged tissue5**2**  Supplementary Data 2

Genes (92): B2M, CAMK2A, CAMK2B, CAMK2D, CAMK2G, CD44, CIITA, FCGR1A, GBP1, GBP2, GBP3, GBP4, GBP5, GBP6, GBP7, HFE, HLA-A, HLA-B, HLA-C, HLA-DPA1, HLA-DPB1, HLA-DQA1, HLA-DQA2, HLA-DQB1, HLA-DQB2, HLA-DRA, HLA-DRB1, HLA-DRB3, HLA-DRB4, HLA-DRB5, HLA-E, HLA-F, HLA-G, ICAM1, IFI30, IFNG, IFNGR1, IFNGR2, IRF1, IRF2, IRF3, IRF4, IRF5, IRF6, IRF7, IRF8, IRF9, JAK1, JAK2, MID1, MT2A, NCAM1, OAS1, OAS2, OAS3, OASL, PIAS1, PML, PRKCD, PTAFR, PTPN1, PTPN11, PTPN2, PTPN6, SOCS1, SOCS3, SP100, STAT1, SUMO1, TRIM10, TRIM14, TRIM17, TRIM2, TRIM21, TRIM22, TRIM25, TRIM26, TRIM29, TRIM3, TRIM31, TRIM34, TRIM35, TRIM38, TRIM45, TRIM46, TRIM48, TRIM5, TRIM6, TRIM62, TRIM68, TRIM8, VCAM1
Column: 41467_2022_32430_MOESM5_ESM.xlsx-Data_S2-Unnamed_6
Caption: tissues, CD73 often serves a homeostatic function by suppressing ongoing inflammatory reactions in damaged tissue5**2**  Supplementary Data 2

Genes (7): HFE, HLA-A, HLA-B, HLA-C, HLA-E, HLA-F, HLA-G
Column: 41467_2022_32430_MOESM5_ESM.xlsx-Data_S2-Unnamed_7
Caption: tissues, CD73 often serves a homeostatic function by suppressing ongoing inflammatory reactions in damaged tissue5**2**  Supplementary Data 2

Paper: PMC9381513
